Paper: PMC12755392
Gene lists read by software from the paper's tables and supplementary files (Rummagene). Names were converted to human gene symbols, whatever the organism studied; row order is not kept.

Column: jcb_202503087_tables1.xlsx-Sheet1-Gene_Symbol
Genes (1000): A2M, AAK1, AASDHPPT, ABCA10, ABCE1, ABCF1, ABCF2, ABCF3, ABHD14B, ACACA, ACAT1, ACLY, ACO1, ACSL3, ACSL4, ACTA2, ACTG1, ACTN1, ACTN2, ACTN3, ACTN4, ACTR1A, ACTR2, ADRM1, ADSL, AFDN, AGPS, AHCY, AHNAK, AHSA1, AIP, AK1, AK6, ALDOA, ALDOC, ANKRD11, ANKS1A, ANXA1, ANXA11, ANXA2, ANXA3, ANXA4, ANXA5, ANXA6, ANXA7, AP1B1, AP1G2, AP1M1, AP1M2, AP2A1, AP2A2, AP2B1, AP2M1, AP3S1, APMAP, APOD, ARAF, ARAP1, ARCN1, ARF3, ARF4, ARF6, ARFGAP2, ARHGAP1, ARHGAP18, ARHGDIA, ARHGEF1, ARHGEF18, ARHGEF2, ARL1, ARL2, ARPC3, ARPC5L, ASNS, ATG3, ATL3, ATP1A1, ATP2A1, ATP2A2, ATP5F1A, ATP5F1B, ATXN10, AXL, AZGP1, BAG2, BAG6, BAX, BKGD, BLMH, BLVRA, BZW1, C8orf33, CACYBP, CAD, CALM2, CALR, CAMK2B, CAMK2D, CAMK2G, CAND1, CANX, CAP1, CAPG, CAPN1, CAPN2, CAPNS1, CAPRIN1, CAPZA1, CAPZB, CAT, CAV1, CAVIN1, CBR1, CCT2, CCT3, CCT4, CCT5, CCT6A, CCT6B, CCT7, CCT8, CDC37, CDC42, CDCP1, CDK1, CDK17, CDK3, CDK5, CDSN, CEP44, CEP55, CFL1, CHMP4B, CHP1, CIAPIN1, CIP2A, CIT, CKAP4, CKAP5, CLASP2, CLIC1, CLIC4, CLTC, CMTR1, CNN2, CNN3, CNOT1, CNOT2, CNP, COASY, COL1A1, COPA, COPB1, COPB2, COPG1, COPG2, COPZ1, CORO1B, CORO7, CPA4, CPNE1, CPNE3, CPSF6, CSE1L, CSK, CSNK1A1L, CSNK1D, CSRP1, CST2, CST4, CSTB, CTNNA1, CTNND1, CTPS1, CTTN, CUL3, CUL4A, CUL4B, CYFIP1, DARS1, DBN1, DCAF7, DCTN1, DCTN2, DDOST, DDX1, DDX17, DDX19A, DDX21, DDX39A, DDX39B, DDX3X, DDX3Y, DDX46, DDX47, DDX5, DDX56, DDX6, DES, DHRS7B, DHX15, DHX29, DHX30, DHX9, DIAPH1, DIMT1, DIRAS2, DMBT1, DNAAF5, DNAJA1, DNAJC11, DNAJC7, DNM1L, DNM2, DNM3, DNMBP, DPM1, DPYSL2, DRG1, DRG2, DSG2, DTYMK, DYNC1H1, DYNC1LI1, DYNLRB2, ECM1, ECPAS, EEF1A1, EEF1B2, EEF1D, EEF1G, EEF2, EFHD1, EFHD2, EGFR, EHD1, EHD3, EHD4, EIF2AK2, EIF2B2, EIF2B4, EIF2S1, EIF2S2, EIF2S3, EIF2S3B, EIF3A, EIF3B, EIF3C, EIF3D, EIF3E, EIF3F, EIF3G, EIF3H, EIF3L, EIF3M, EIF4A1, EIF4A2, EIF4A3, EIF4B, EIF4G1, EIF4G2, EIF4H, EIF5B, EIF6, ELAVL1, ELP1, ELP3, EMD, EMG1, ENO1, ENO3, EPHA2, EPPK1, EPRS1, EPS8L2, ERBIN, ERCC2, ERICH6B, ERLIN1, ERLIN2, ESYT2, ETF1, ETFA, EWSR1, EXOC2, EXOC4, EZR, FABP5, FAM120A, FAM91A1, FARSA, FARSB, FASN, FAU, FEN1, FERMT1, FERMT2, FGD6, FIGNL1, FKBP1A, FLII, FLNA, FLNB, FLNC, FLOT1, FTL, FUBP1, FUBP3, FUS, FXR1, G3BP1, GANAB, GAPDH, GAPVD1, GART, GATD1, GBA1, GCLM, GCN1, GDI2, GEMIN4, GET3, GFAP, GFPT1, GFPT2, GGA2, GGCT, GIPC1, GIT2, GLRX3, GMPS, GNA11, GNAI2, GNAI3, GNAQ, GNAS, GNB2, GNL3, GOT2, GPI, GPRC5A, GPS1, GSDMD, GSDME, GSK3A, GSN, GSTP1, H1-1, H1-2, H2AC12, H2AC6, H2BC3, H2BC9, H3C15, H4C1, HAL, HAT1, HBA1, HBB, HCFC1, HDLBP, HERC4, HGS, HIP1R, HK2, HLA-A, HM13, HMBS, HNRNPA0, HNRNPA1, HNRNPA1L2, HNRNPA2B1, HNRNPA3, HNRNPAB, HNRNPC, HNRNPDL, HNRNPF, HNRNPH1, HNRNPH2, HNRNPH3, HNRNPK, HNRNPL, HNRNPM, HNRNPR, HNRNPU, HNRNPUL1, HSD17B11, HSD17B12, HSP90AA1, HSP90AB1, HSP90B1, HSPA1B, HSPA1L, HSPA2, HSPA4, HSPA5, HSPA8, HSPA9, HSPB1, HSPD1, HSPE1, IARS1, IFIT3, IGF2BP2, ILF2, ILF3, ILK, IMMT, IMPA1, IMPDH2, INA, INF2, IPO4, IPO5, IPO7, IPO9, IQGAP1, IQGAP3, IRAK1, ISG15, ITGA3, ITGB1, ITGB4, JCHAIN, JPT2, KEAP1, KHSRP, KIF11, KIF23, KIF2A, KIF4A, KIF5A, KIF5B, KIFBP, KIRREL1, KLC1, KLHL24, KPLCE, KPNA2, KPNA3, KPNA4, KPNA6, KPNB1, LAMP1, LAP3, LARP4B, LARS1, LASP1, LDHA, LDHB, LGALS1, LGALS3, LMNA, LMNB1, LPXN, LRPPRC, LRRC40, LSM12, LTF, LUZP1, LYPLA2, LYZ, MACF1, MAD1L1, MAGED1, MAGED2, MALT1, MAP1A, MAP1B, MAP1S, MAP2K1, MAP2K2, MAP3K11, MAP3K20, MAP4, MAPRE1, MARCKS, MASTL, MATR3, MBOAT7, MCM3, MCM4, MCM5, MCM7, MDH1, MDH2, METTL13, MOB1B, MRPS31, MSH2, MSN, MSTO1, MTHFD1, MTPN, MVB12A, MVP, MX1, MYADM, MYD88, MYH10, MYH14, MYH9, MYL12A, MYL6, MYO18A, MYO1B, MYO1C, MYO1E, MYO5A, MYO5B, MYO6, MYOF, MYOM1, NAA15, NAMPT, NAP1L1, NAV3, NCAPD2, NCAPG, NCAPH, NCBP1, NCCRP1, NCEH1, NCKAP1, NCLN, NEDD4L, NELFB, NELFCD, NIBAN1, NIBAN2, NME7, NMT1, NONO, NOSIP, NPM1, NRAS, NRP1, NSF, NSUN2, NT5E, NUDC, NUDCD1, NUF2, NUMA1, NUP107, NUP155, NUP205, NUP88, NUP93, NVL, OLA1, OSBPL3, OSBPL8, OTUB1, OXSR1, P4HB, PA2G4, PABPC1, PAFAH1B3, PAICS, PAK1, PAK2, PAPSS2, PARK7, PARP4, PARVA, PC, PCBP1, PCBP2, PCNA, PDCD5, PDCD6IP, PDHB, PDIA3, PDIA4, PDIA6, PDLIM1, PDLIM5, PDLIM7, PDS5A, PDXDC1, PEBP1, PFKL, PFKP, PFN1, PGD, PGK1, PGLS, PHB1, PHGDH, PHLDB2, PICALM, PIP, PITHD1, PKM, PKN1, PKP2, PLAA, PLEC, PLIN3, PLP2, PLS1, PLS3, PMVK, PNP, POF1B, POLD1, POLR1C, POLR2B, PPFIBP1, PPIA, PPIB, PPME1, PPP1CA, PPP1CB, PPP1CC, PPP2CA, PPP2R1A, PPP2R5D, PPP4R1, PPP6R1, PRDX1, PRDX2, PRDX3, PRDX4, PRDX6, PRKAA1, PRKAG1, PRKAR1A, PRKCI, PRKDC, PRMT1, PRPF31, PRPF4, PRPH, PRPSAP1, PRSS3, PSMA3, PSMA4, PSMA5, PSMA6, PSMA7, PSMA8, PSMB1, PSMB2, PSMB3, PSMB5, PSMB6, PSMC1, PSMC2, PSMC3, PSMC5, PSMC6, PSMD11, PSMD13, PSMD14, PSMD2, PSMD3, PSMD5, PSME1, PSME2, PSME3, PSMF1, PTBP1, PTK2, PTPA, PTPN1, PTPN11, PTPN12, PTPN14, PTPN23, PUF60, PYCR3, PYGB, RAB10, RAB11B, RAB13, RAB1A, RAB2B, RAB34, RAB35, RAB3GAP1, RAB5A, RAB5C, RAB6A, RAB7A, RAB8A, RAC2, RACGAP1, RACK1, RAN, RANBP2, RANGAP1, RAP1A, RAP2B, RAPGEF2, RARS1, RBM14, RBM39, RBMS2, RBMS3, RBMX, RCN1, RDH11, RELA, RFC2, RFC3, RFC4, RFC5, RFTN1, RHEB, RHOG, RIC8A, RIN1, RIPK1, RIPOR1, RNF214, RNH1, RPA1, RPL10, RPL11, RPL12, RPL13, RPL13A, RPL14, RPL15, RPL17, RPL18, RPL18A, RPL19, RPL21, RPL22, RPL23, RPL23A, RPL24, RPL26L1, RPL27, RPL27A, RPL28, RPL29, RPL3, RPL30, RPL31, RPL32, RPL35, RPL35A, RPL37A, RPL4, RPL5, RPL6, RPL7, RPL7A, RPL7L1, RPL8, RPL9, RPLP0, RPLP2, RPN1, RPN2, RPRD1A, RPRD1B, RPRD2, RPS10, RPS11, RPS14, RPS15A, RPS16, RPS18, RPS19, RPS2, RPS20, RPS23, RPS24, RPS25, RPS26, RPS27, RPS29, RPS3, RPS3A, RPS4X, RPS4Y2, RPS6, RPS6KA3, RPS6KA4, RPS7, RPS8, RPS9, RPSA, RRAGA, RRAS, RRAS2, RRM1, RRM2, RSU1, RTKN, RTN4, RUVBL1, RUVBL2, S100A11, S100A6, SAE1, SAMHD1, SAR1A, SAR1B, SBNO1, SBNO2, SCAMP3, SCFD1, SCYL1, SCYL2, SEC22B, SEC23A, SEC24A, SEC24C, SEC31A, SEC61A1, SERBP1, SERPINB9, SERPINE1, SERPINH1, SFPQ, SH3GL1, SH3GLB2, SKP1, SLC16A3, SLC1A5, SLC25A3, SLC25A5, SLC25A6, SLC2A1, SLC3A2, SLC7A5, SMAD9, SMC1A, SMC2, SMC3, SMC4, SNAP91, SND1, SNX17, SNX2, SNX8, SPANXC, SPART, SPR, SPTAN1, SPTBN1, SPTLC1, SQSTM1, SRI, SRP54, SRP68, SRPK1, SSR3, SSR4, STAT1, STAT2, STAT3, STAU1, STIP1, STK3, STK38, STT3A, STXBP2, SUGT1, SUMO3, SUN1, SURF4, SYNCRIP, SYNGR2, TAGLN2, TAGLN3, TALDO1, TARDBP, TARS1, TAX1BP3, TBC1D15, TBC1D23, TBC1D4, TBC1D9B, TBCC, TBK1, TBR1, TCP1, TECR, TES, TFG, TFRC, TGFB1I1, TGM2, THBS1, TIMM44, TJP2, TKT, TLN1, TLN2, TMED10, TMEM263, TMEM33, TMPO, TMX1, TNPO1, TNS3, TOLLIP, TOMM34, TOP1, TOP2A, TOP2B, TPD52L2, TRAF2, TRIM25, TRIM28, TRIP12, TRIP13, TSEN15, TSEN34, TSG101, TTK, TUBA1C, TUBA4A, TUBAL3, TUBB, TUBB2A, TUBB2B, TUBB3, TUBB4B, TUBB6, TUBGCP2, TUBGCP3, TUFM, TWF1, TXN, TXNDC5, TYMS, UBA1, UBA5, UBA52, UBAP2, UBAP2L, UBE2D2, UBE2E1, UBE2M, UBE2NL, UBE2S, UBE2V1, UBE2Z, UBXN7, UCHL5, UCK1, UCK2, UGP2, UMPS, UNC13D, UNC45A, UPF1, USO1, USP10, USP14, USP9X, VARS1, VAT1, VCL, VCP, VDAC1, VDAC2, VIM, VPS16, VPS26A, VPS29, VPS35, VTN, WARS1, WDHD1, WDR1, WDR45, WDR62, WDR82, WRNIP1, XPO1, XPO5, XPOT, XRCC5, XRCC6, YBX1, YBX3, YIF1A, YKT6, YTHDF2, YTHDF3, YWHAB, YWHAE, YWHAG, YWHAQ, YWHAZ, ZC3HAV1, ZFR, ZNF185, ZPR1, ZW10, ZYX

Column: jcb_202503087_tables1.xlsx-Sheet1-Gene_Symbol_1
Genes (544): ABCE1, ABCF2, ABCF3, ACAA2, ACACA, ACACB, ACADVL, ACAT1, ACLY, ACO1, ACTA2, ACTG1, ACTN1, ACTN2, ACTN3, ACTN4, ACTR2, ADD1, AHCY, AHNAK, AIMP1, AIP, AK1, ALDOA, ALOX12B, ANXA1, ANXA11, ANXA2, ANXA7, AP1B1, AP1M1, AP2A1, AP2B1, AP3D1, APOA1, APOD, ARCN1, ARF3, ARF4, ARF6, ARHGAP1, ARHGAP18, ARHGAP29, ARHGDIA, ARL1, ARPC3, ARPC4, ASNS, ATG3, ATP2A1, ATP5F1A, ATP5F1B, AZGP1, BAG2, BAG6, BLMH, BPIFB1, BROX, BZW1, CACYBP, CAD, CALML3, CAND1, CAP1, CAPG, CAPN1, CAPNS1, CAPZA1, CAPZB, CAT, CAV1, CCT2, CCT3, CCT4, CCT5, CCT6A, CCT7, CCT8, CDK1, CFL1, CHEK1, CHMP4B, CIP2A, CKAP5, CLIC1, CLTC, CNN2, CNN3, CNOT1, COL1A1, COL3A1, COPA, COPB1, COPG1, COPZ1, CORO1B, CPA4, CPNE1, CPNE3, CSE1L, CST2, CST3, CST4, CST6, CSTB, CTNND1, CTPS1, CUL4B, DARS1, DBN1, DCTN1, DDX17, DDX19A, DDX21, DDX39A, DDX3X, DDX3Y, DDX5, DDX6, DHX15, DHX30, DHX9, DIRAS2, DMBT1, DNM1L, DNM2, DNMBP, DPM1, DRG1, DRG2, DSTN, DTYMK, DUSP4, DYNC1H1, ECM1, EDIL3, EEF1A1, EEF1G, EEF2, EFHD1, EFHD2, EGFR, EHD1, EHD4, EIF2AK2, EIF2S1, EIF2S3B, EIF3A, EIF3E, EIF3F, EIF3H, EIF3L, EIF3M, EIF4A1, EIF4A2, EIF4G1, EIF4G2, EIF6, ENO1, ENO3, EPHA2, ERLIN1, ERLIN2, ETF1, ETFA, EZR, FABP5, FARSA, FASN, FAU, FIGNL1, FKBP1A, FLII, FLNA, FLNB, FLNC, GAPDH, GBA1, GCLM, GCN1, GDI2, GDPD3, GFAP, GFPT1, GGCT, GIPC1, GLRX, GLRX3, GNAI2, GNAI3, GNB2, GSDME, GSTK1, GYG1, H1-1, H2AC12, H2BC3, H3C15, H4C1, HAL, HARS1, HBA1, HBB, HDLBP, HIP1R, HNRNPA1L2, HNRNPA2B1, HNRNPF, HNRNPH2, HNRNPK, HNRNPM, HNRNPU, HSP90AA1, HSP90AB1, HSP90B1, HSPA1B, HSPA1L, HSPA2, HSPA5, HSPA8, HSPA9, HSPB1, HSPD1, IARS2, ILF2, ILK, IMPDH2, INA, IPO5, IPO7, IQGAP1, IQGAP3, ISG15, JCHAIN, JPT2, KIF11, KIF23, KIF2C, KIF5A, KIF5B, KPNA2, KPNA6, KPNB1, LAMP1, LAP3, LARS1, LASP1, LDHA, LGALS1, LGALS3BP, LMNA, LMNB1, LONP1, LRRC40, LTF, LUC7L2, LYZ, MACF1, MAGED1, MAGED2, MAP1B, MAP1S, MAP2K1, MAP2K3, MAP3K20, MAP4, MAT2A, MCCC1, MCM4, MCM7, MOB1B, MPP1, MRPS31, MSH6, MTHFD1, MYADM, MYH10, MYH9, MYL6, MYO1B, MYO1C, MYO6, NAMPT, NAP1L1, NAT10, NCCRP1, NEDD4L, NELFB, NIBAN1, NIBAN2, NONO, NPM1, NSF, NUDC, NUP93, OSBPL10, OXSR1, P4HB, PABPC1, PAICS, PAK1, PAK2, PAPSS1, PBK, PC, PCBP1, PCBP2, PCCA, PDCD6IP, PDIA6, PEBP1, PFKP, PFN1, PGD, PGK1, PGLS, PHGDH, PICALM, PIP, PKM, PKP2, PLEC, PLIN3, PLPBP, PLS1, PLS3, PMVK, PNP, POF1B, POLR1C, PPME1, PPP2R5D, PRDX1, PRDX2, PRDX3, PRDX4, PRDX6, PRKAA1, PRPF31, PRPH, PRSS2, PSMA3, PSMA4, PSMA5, PSMA6, PSMA7, PSMA8, PSMB1, PSMB5, PSMB6, PSMC1, PSMC2, PSMC3, PSMC6, PSMD11, PSMD13, PSMD14, PSMD2, PSMD3, PSMD5, PSME3, PTPN12, PYCR1, PYCR2, RAB18, RAB1A, RAB34, RAB5C, RAB6A, RAB7A, RAC3, RACGAP1, RACK1, RAN, RANBP2, RANGAP1, RAP2B, RARS1, RBM39, RBMX, RCN1, RFC2, RFC5, RHEB, RIC8A, RNH1, RPA1, RPL10, RPL11, RPL12, RPL13, RPL13A, RPL14, RPL15, RPL17, RPL18, RPL19, RPL22, RPL23, RPL23A, RPL24, RPL26L1, RPL27, RPL27A, RPL28, RPL29, RPL3, RPL31, RPL34, RPL35, RPL35A, RPL37A, RPL4, RPL6, RPL7, RPL7A, RPL8, RPLP0, RPLP2, RPN1, RPRD1B, RPS14, RPS15A, RPS16, RPS2, RPS20, RPS23, RPS24, RPS25, RPS26, RPS27, RPS29, RPS3, RPS3A, RPS4X, RPS4Y2, RPS6, RPS6KA3, RPS8, RPS9, RPSA, RRAS2, RRM2, RTN4, RUVBL1, RUVBL2, S100A11, S100P, SACK1G, SAR1A, SBSN, SCFD1, SDR9C7, SEC16A, SEC23A, SEC24C, SEC24D, SERPINB9, SERPINE1, SERPINH1, SLC25A3, SLC25A5, SLC25A6, SMAD9, SMC2, SMC3, SMC4, SND1, SNX8, SOD1, SPANXB1, SPANXC, SPTAN1, SPTBN1, SRPK1, SSR3, STAT1, STAT3, STK33, SUMO3, TAGLN2, TAGLN3, TALDO1, TBC1D23, TBR1, TCP1, TECR, TFRC, TGM2, THBS1, TKT, TLN1, TLN2, TMEM109, TMEM263, TMEM33, TNPO1, TRAP1, TRIM25, TRIM28, TRIP13, TSG101, TUBA1C, TUBA4A, TUBB, TUBB2A, TUBB2B, TUBB3, TUBB4B, TUBB6, TUFM, TXN, TYMS, UBA1, UBE2NL, UBL5, UCK1, UCK2, UGP2, UNC13D, USO1, USP14, VAT1, VCL, VCP, VDAC1, VIM, VPS26A, WARS1, WDR1, XPO1, XPO5, XRCC5, XRCC6, YBX1, YBX3, YKT6, YWHAE, YWHAG, YWHAQ, YWHAZ, ZC3HAV1L, ZMYM3, ZNF185

Column: jcb_202503087_tables1.xlsx-Sheet1-Gene_Symbol_2
Genes (1062): A2M, AAK1, AASDHPPT, ABCA10, ABCE1, ABCF1, ABCF2, ABCF3, ABHD14B, ACAA2, ACACA, ACACB, ACADVL, ACAT1, ACLY, ACO1, ACSL3, ACSL4, ACTA2, ACTG1, ACTN1, ACTN2, ACTN3, ACTN4, ACTR1A, ACTR2, ADD1, ADRM1, ADSL, AFDN, AGPS, AHCY, AHNAK, AHSA1, AIMP1, AIP, AK1, AK6, ALDOA, ALDOC, ALOX12B, ANKRD11, ANKS1A, ANXA1, ANXA11, ANXA2, ANXA3, ANXA4, ANXA5, ANXA6, ANXA7, AP1B1, AP1G2, AP1M1, AP1M2, AP2A1, AP2A2, AP2B1, AP2M1, AP3D1, AP3S1, APMAP, APOA1, APOD, ARAF, ARAP1, ARCN1, ARF3, ARF4, ARF6, ARFGAP2, ARHGAP1, ARHGAP18, ARHGAP29, ARHGDIA, ARHGEF1, ARHGEF18, ARHGEF2, ARL1, ARL2, ARPC3, ARPC4, ARPC5L, ASNS, ATG3, ATL3, ATP1A1, ATP2A1, ATP2A2, ATP5F1A, ATP5F1B, ATXN10, AXL, AZGP1, BAG2, BAG6, BAX, BKGD, BLMH, BLVRA, BPIFB1, BROX, BZW1, C8orf33, CACYBP, CAD, CALM2, CALML3, CALR, CAMK2B, CAMK2D, CAMK2G, CAND1, CANX, CAP1, CAPG, CAPN1, CAPN2, CAPNS1, CAPRIN1, CAPZA1, CAPZB, CAT, CAV1, CAVIN1, CBR1, CCT2, CCT3, CCT4, CCT5, CCT6A, CCT6B, CCT7, CCT8, CDC37, CDC42, CDCP1, CDK1, CDK17, CDK3, CDK5, CDSN, CEP44, CEP55, CFL1, CHEK1, CHMP4B, CHP1, CIAPIN1, CIP2A, CIT, CKAP4, CKAP5, CLASP2, CLIC1, CLIC4, CLTC, CMTR1, CNN2, CNN3, CNOT1, CNOT2, CNP, COASY, COL1A1, COL3A1, COPA, COPB1, COPB2, COPG1, COPG2, COPZ1, CORO1B, CORO7, CPA4, CPNE1, CPNE3, CPSF6, CSE1L, CSK, CSNK1A1L, CSNK1D, CSRP1, CST2, CST3, CST4, CST6, CSTB, CTNNA1, CTNND1, CTPS1, CTTN, CUL3, CUL4A, CUL4B, CYFIP1, DARS1, DBN1, DCAF7, DCTN1, DCTN2, DDOST, DDX1, DDX17, DDX19A, DDX21, DDX39A, DDX39B, DDX3X, DDX3Y, DDX46, DDX47, DDX5, DDX56, DDX6, DES, DHRS7B, DHX15, DHX29, DHX30, DHX9, DIAPH1, DIMT1, DIRAS2, DMBT1, DNAAF5, DNAJA1, DNAJC11, DNAJC7, DNM1L, DNM2, DNM3, DNMBP, DPM1, DPYSL2, DRG1, DRG2, DSG2, DSTN, DTYMK, DUSP4, DYNC1H1, DYNC1LI1, DYNLRB2, ECM1, ECPAS, EDIL3, EEF1A1, EEF1B2, EEF1D, EEF1G, EEF2, EFHD1, EFHD2, EGFR, EHD1, EHD3, EHD4, EIF2AK2, EIF2B2, EIF2B4, EIF2S1, EIF2S2, EIF2S3, EIF2S3B, EIF3A, EIF3B, EIF3C, EIF3D, EIF3E, EIF3F, EIF3G, EIF3H, EIF3L, EIF3M, EIF4A1, EIF4A2, EIF4A3, EIF4B, EIF4G1, EIF4G2, EIF4H, EIF5B, EIF6, ELAVL1, ELP1, ELP3, EMD, EMG1, ENO1, ENO3, EPHA2, EPPK1, EPRS1, EPS8L2, ERBIN, ERCC2, ERICH6B, ERLIN1, ERLIN2, ESYT2, ETF1, ETFA, EWSR1, EXOC2, EXOC4, EZR, FABP5, FAM120A, FAM91A1, FARSA, FARSB, FASN, FAU, FEN1, FERMT1, FERMT2, FGD6, FIGNL1, FKBP1A, FLII, FLNA, FLNB, FLNC, FLOT1, FTL, FUBP1, FUBP3, FUS, FXR1, G3BP1, GANAB, GAPDH, GAPVD1, GART, GATD1, GBA1, GCLM, GCN1, GDI2, GDPD3, GEMIN4, GET3, GFAP, GFPT1, GFPT2, GGA2, GGCT, GIPC1, GIT2, GLRX, GLRX3, GMPS, GNA11, GNAI2, GNAI3, GNAQ, GNAS, GNB2, GNL3, GOT2, GPI, GPRC5A, GPS1, GSDMD, GSDME, GSK3A, GSN, GSTK1, GSTP1, GYG1, H1-1, H1-2, H2AC12, H2AC6, H2BC3, H2BC9, H3C15, H4C1, HAL, HARS1, HAT1, HBA1, HBB, HCFC1, HDLBP, HERC4, HGS, HIP1R, HK2, HLA-A, HM13, HMBS, HNRNPA0, HNRNPA1, HNRNPA1L2, HNRNPA2B1, HNRNPA3, HNRNPAB, HNRNPC, HNRNPDL, HNRNPF, HNRNPH1, HNRNPH2, HNRNPH3, HNRNPK, HNRNPL, HNRNPM, HNRNPR, HNRNPU, HNRNPUL1, HSD17B11, HSD17B12, HSP90AA1, HSP90AB1, HSP90B1, HSPA1B, HSPA1L, HSPA2, HSPA4, HSPA5, HSPA8, HSPA9, HSPB1, HSPD1, HSPE1, IARS1, IARS2, IFIT3, IGF2BP2, ILF2, ILF3, ILK, IMMT, IMPA1, IMPDH2, INA, INF2, IPO4, IPO5, IPO7, IPO9, IQGAP1, IQGAP3, IRAK1, ISG15, ITGA3, ITGB1, ITGB4, JCHAIN, JPT2, KEAP1, KHSRP, KIF11, KIF23, KIF2A, KIF2C, KIF4A, KIF5A, KIF5B, KIFBP, KIRREL1, KLC1, KLHL24, KPLCE, KPNA2, KPNA3, KPNA4, KPNA6, KPNB1, LAMP1, LAP3, LARP4B, LARS1, LASP1, LDHA, LDHB, LGALS1, LGALS3, LGALS3BP, LMNA, LMNB1, LONP1, LPXN, LRPPRC, LRRC40, LSM12, LTF, LUC7L2, LUZP1, LYPLA2, LYZ, MACF1, MAD1L1, MAGED1, MAGED2, MALT1, MAP1A, MAP1B, MAP1S, MAP2K1, MAP2K2, MAP2K3, MAP3K11, MAP3K20, MAP4, MAPRE1, MARCKS, MASTL, MAT2A, MATR3, MBOAT7, MCCC1, MCM3, MCM4, MCM5, MCM7, MDH1, MDH2, MED31, METTL13, MOB1B, MPP1, MRPS31, MSH2, MSH6, MSN, MSTO1, MTHFD1, MTPN, MVB12A, MVP, MX1, MYADM, MYD88, MYH10, MYH14, MYH9, MYL12A, MYL6, MYO18A, MYO1B, MYO1C, MYO1E, MYO5A, MYO5B, MYO6, MYOF, MYOM1, NAA15, NAMPT, NAP1L1, NAT10, NAV3, NCAPD2, NCAPG, NCAPH, NCBP1, NCCRP1, NCEH1, NCKAP1, NCLN, NEDD4L, NELFB, NELFCD, NIBAN1, NIBAN2, NME7, NMT1, NONO, NOSIP, NPM1, NRAS, NRP1, NSF, NSUN2, NT5E, NUDC, NUDCD1, NUF2, NUMA1, NUP107, NUP155, NUP205, NUP88, NUP93, NVL, OLA1, OSBPL10, OSBPL3, OSBPL8, OTUB1, OXSR1, P4HB, PA2G4, PABPC1, PAFAH1B3, PAICS, PAK1, PAK2, PAPSS1, PAPSS2, PARK7, PARP4, PARVA, PBK, PC, PCBP1, PCBP2, PCCA, PCNA, PDCD5, PDCD6IP, PDHB, PDIA3, PDIA4, PDIA6, PDLIM1, PDLIM5, PDLIM7, PDS5A, PDXDC1, PEBP1, PFKL, PFKP, PFN1, PGD, PGK1, PGLS, PHB1, PHGDH, PHLDB2, PICALM, PIP, PITHD1, PKM, PKN1, PKP2, PLAA, PLEC, PLIN3, PLP2, PLPBP, PLS1, PLS3, PMVK, PNP, POF1B, POLD1, POLR1C, POLR2B, PPFIBP1, PPIA, PPIB, PPME1, PPP1CA, PPP1CB, PPP1CC, PPP2CA, PPP2R1A, PPP2R5D, PPP4R1, PPP6R1, PRDX1, PRDX2, PRDX3, PRDX4, PRDX6, PRKAA1, PRKAG1, PRKAR1A, PRKCI, PRKDC, PRMT1, PRPF31, PRPF4, PRPH, PRPSAP1, PRSS2, PRSS3, PSMA3, PSMA4, PSMA5, PSMA6, PSMA7, PSMA8, PSMB1, PSMB2, PSMB3, PSMB5, PSMB6, PSMC1, PSMC2, PSMC3, PSMC5, PSMC6, PSMD11, PSMD13, PSMD14, PSMD2, PSMD3, PSMD5, PSME1, PSME2, PSME3, PSMF1, PTBP1, PTK2, PTPA, PTPN1, PTPN11, PTPN12, PTPN14, PTPN23, PUF60, PYCR1, PYCR2, PYCR3, PYGB, RAB10, RAB11B, RAB13, RAB18, RAB1A, RAB2B, RAB34, RAB35, RAB3GAP1, RAB5A, RAB5C, RAB6A, RAB7A, RAB8A, RAC2, RAC3, RACGAP1, RACK1, RAN, RANBP2, RANGAP1, RAP1A, RAP2B, RAPGEF2, RARS1, RBM14, RBM39, RBMS2, RBMS3, RBMX, RCN1, RDH11, RELA, RFC2, RFC3, RFC4, RFC5, RFTN1, RHEB, RHOG, RIC8A, RIN1, RIPK1, RIPOR1, RNF214, RNH1, RPA1, RPL10, RPL11, RPL12, RPL13, RPL13A, RPL14, RPL15, RPL17, RPL18, RPL18A, RPL19, RPL21, RPL22, RPL23, RPL23A, RPL24, RPL26L1, RPL27, RPL27A, RPL28, RPL29, RPL3, RPL30, RPL31, RPL32, RPL34, RPL35, RPL35A, RPL37A, RPL4, RPL5, RPL6, RPL7, RPL7A, RPL7L1, RPL8, RPL9, RPLP0, RPLP2, RPN1, RPN2, RPRD1A, RPRD1B, RPRD2, RPS10, RPS11, RPS14, RPS15A, RPS16, RPS18, RPS19, RPS2, RPS20, RPS23, RPS24, RPS25, RPS26, RPS27, RPS29, RPS3, RPS3A, RPS4X, RPS4Y2, RPS6, RPS6KA3, RPS6KA4, RPS7, RPS8, RPS9, RPSA, RRAGA, RRAS, RRAS2, RRM1, RRM2, RSU1, RTKN, RTN4, RUVBL1, RUVBL2, S100A11, S100A6, S100P, SACK1G, SAE1, SAMHD1, SAR1A, SAR1B, SBNO1, SBNO2, SBSN, SCAMP3, SCFD1, SCYL1, SCYL2, SDR9C7, SEC16A, SEC22B, SEC23A, SEC24A, SEC24C, SEC24D, SEC31A, SEC61A1, SERBP1, SERPINB9, SERPINE1, SERPINH1, SFPQ, SH3GL1, SH3GLB2, SKP1, SLC16A3, SLC1A5, SLC25A3, SLC25A5, SLC25A6, SLC2A1, SLC3A2, SLC7A5, SMAD9, SMC1A, SMC2, SMC3, SMC4, SNAP91, SND1, SNX17, SNX2, SNX8, SOD1, SPANXB1, SPANXC, SPART, SPR, SPTAN1, SPTBN1, SPTLC1, SQSTM1, SRI, SRP54, SRP68, SRPK1, SSR3, SSR4, STAT1, STAT2, STAT3, STAU1, STIP1, STK3, STK33, STK38, STT3A, STXBP2, SUGT1, SUMO3, SUN1, SURF4, SYNCRIP, SYNGR2, TAGLN2, TAGLN3, TALDO1, TARDBP, TARS1, TAX1BP3, TBC1D15, TBC1D23, TBC1D4, TBC1D9B, TBCC, TBK1, TBR1, TCP1, TECR, TES, TFG, TFRC, TGFB1I1, TGM2, THBS1, TIMM44, TJP2, TKT, TLN1, TLN2, TMED10, TMEM109, TMEM263, TMEM33, TMPO, TMX1, TNPO1, TNS3, TOLLIP, TOMM34, TOP1, TOP2A, TOP2B, TPD52L2, TRAF2, TRAP1, TRIM25, TRIM28, TRIP12, TRIP13, TSEN15, TSEN34, TSG101, TTK, TUBA1C, TUBA4A, TUBAL3, TUBB, TUBB2A, TUBB2B, TUBB3, TUBB4B, TUBB6, TUBGCP2, TUBGCP3, TUFM, TWF1, TXN, TXNDC5, TYMS, UBA1, UBA5, UBA52, UBAP2, UBAP2L, UBE2D2, UBE2E1, UBE2M, UBE2NL, UBE2S, UBE2V1, UBE2Z, UBL5, UBXN7, UCHL5, UCK1, UCK2, UGP2, UMPS, UNC13D, UNC45A, UPF1, USO1, USP10, USP14, USP9X, VARS1, VAT1, VCL, VCP, VDAC1, VDAC2, VIM, VPS16, VPS26A, VPS29, VPS35, VTN, WARS1, WDHD1, WDR1, WDR45, WDR62, WDR82, WRNIP1, XPO1, XPO5, XPOT, XRCC5, XRCC6, YBX1, YBX3, YIF1A, YKT6, YTHDF2, YTHDF3, YWHAB, YWHAE, YWHAG, YWHAQ, YWHAZ, ZC3HAV1, ZC3HAV1L, ZFR, ZMYM3, ZNF185, ZPR1, ZW10, ZYX
